Paper: PMC7749620
Gene lists read by software from the paper's tables and supplementary files (Rummagene). Names were converted to human gene symbols, whatever the organism studied; row order is not kept.

Column: JCSM-11-1661-s001.docx-0-Gene
Caption: calculated by the 2−ΔΔCT method. The primer sequences are presented in Supporting Information, Table **S1**  Table S1. Genes and primers  Click here for additional data file
Genes (18): CXCR4, FIS1, FOXO3, HES1, HEY1, HIF1A, HPRT1, MFN1, MFN2, MYOD1, NAMPT, NOTCH1, OPA1, PPARGC1A, RBPJ, SIRT1, SPRY1, TFAM
